Gene lists read by software from the paper's tables and supplementary files (Rummagene). Names were converted to human gene symbols, whatever the organism studied; row order is not kept.

Genes (12): GFPT1, MFN2, GLO1, OGT, SLC2A4, OGA, SLC2A1, WNK1, HAGH, TBC1D4, WNK2, PARK7
Column: mmc1.docx-0-Antigen
Caption: An expanded Methods section appears in the **Supplemental Appendix**  Supplemental Data

Paper: PMC8617575
